Paper: PMC4898165
Gene lists read by software from the paper's tables and supplementary files (Rummagene). Names were converted to human gene symbols, whatever the organism studied; row order is not kept.

Column: imor-26-507.nxml--Genes_name
Genes (12): ABCC1 ABCC5 ABCG2 ATIC DHFR FPGS GAPDH GGH MTHFR NFKBIE SLC19A1 TYMS
